Paper: PMC7432708
Source: Rummagene, which extracts columns of genes from supplementary tables. Genes are given as human symbols even where the study used another organism, and not in the table's order.

Column: ijms-21-05506.nxml--Overlapped_Gene
Caption: with CM, 2 SNPs were statistically less frequent (rs10838094 in OR51Q1 gene and rs9828758) (**Table 4**)  Comparison of the frequency of SNPs in the adult (A) and child patients (B) with cutaneous mastocytosis (n = 63) and the control groups (n = 5606)ABCA2OTX2-AS1OR51Q1WDR60Near RP11RPTNPOLQRP11-945C19.1CYP2B6LINC00381
Genes (6): DYNC2I1, OR51Q1, RPTN, POLQ, ABCA2, CYP2B6
